Paper: PMC13683860
Gene lists read by software from the paper's tables and supplementary files (Rummagene). Names were converted to human gene symbols, whatever the organism studied; row order is not kept.

Column: v1.xml-Table_2-Upregulated_genes_n_55_total_top_10_shown_ranked_by_fold_change
Genes (10): MX1, ATF3, LGALS9, IFI6, SAMD9, DTX3L, IFIT3, IFIT1, PARP9, OAS2

Column: v1.xml-Table_3-Upregulated_genes_n_132_total_top_10_shown_ranked_by_fold_change
Genes (8): UBE2J2, PLGLB1, GPCPD1, DOCK2, ARRDC3, ZNF875, GABRE, MCHR1

Column: v1.xml-Table_4-Upregulated_genes_n_218_total_top_10_shown_ranked_by_fold_change
Genes (10): NPIPB4, DST, PLCB1, OR2G3, GPCPD1, PARP8, PRXL2B, LPCAT1, PLGLB1, CHMP7

Column: v1.xml-Table_5-Upregulated_in_Ag-HEC_vs_Ag-CUR_n_102_total_top_10_shown_ranked_by_fold_change
Genes (9): BPGM, FOSL1, CCNL1, FOSB, HES1, KLHL15, NR4A2, ASPRV1, ATF3

Column: mmc2.xlsx-AG_vs_NT_85DEG__FC1_5pV0_05-Unnamed_6
Genes (81): SLC10A6, DST, TDO2, AKAP9, SAMD9L, CMPK2, SLC35B3, NKIRAS2, TAF1C, ENG, HOMEZ, CDT1, DNAAF19, MX1, YWHAG, PRXL2B, LY6E, TDRD7, SP110, DTX3L, IFI44L, ZNF445, CSRNP1, MLXIP, RCOR3, LGALS9, IFIT3, USP3, CATSPERG, IFIH1, ATF3, CDKN2C, CBARP, REV3L, LCA5L, GREM1, ABTB2, ISG15, OAS3, DAXX, IFI16, ZRSR2, OAS1, RABGAP1L, SNX5, SAMHD1, FTCD, MAP3K5, LCN15, ADAMTS12, MRPL39, RIPOR3, PLSCR1, SLCO4A1, MTMR8, KIAA1217, DGCR8, EVI5, TROAP, IFI35, SAMD9, CTNS, MYC, FAHD2A, SLC25A26, CCNE2, IFI6, ZSCAN31, KIAA2013, QPCTL, TSNAX, TSPO, AJM1, PARP9, PLGLB1, NR4A1, TRIM34, OAS2, IFIT1, UBE2L6, ABCD3

Column: mmc2.xlsx-HEC_vs_Ag_421DEG__FC1_5pV0_05-Unnamed_6
Genes (382): EFNA1, DCLK2, DNAAF19, KLK15, JUN, ZC2HC1A, ATG16L1, LCN2, ATPSCKMT, DOCK5, USP18, DNAJB9, PQBP1, IFIT3, LRRC37A, WDR17, CHMP7, LPCAT1, GTF3C5, ZCCHC17, TSTD2, PROM2, CKS2, AHNAK2, NOL9, TFRC, TMEM182, SBDS, TRAPPC5, DMWD, MED19, MTAP, PPP1R8, NMI, KLHDC4, ATP5MC1, MINDY2, DIDO1, PHF8, DOCK2, MAP2K1, RPL39L, GPN3, LARGE1, DIMT1, IFIT1, RFX7, E2F7, TIPARP, IFITM1, ACTRT3, XRCC5, GREM1, IFITM3, ATM, ADM, NPIPB8, SMG1, SHOX, CD14, EGR2, FAM168A, ABCD3, TNRC6A, CENPF, SDS, ZFPM1, IRF1, NR4A3, CAPRIN2, DDX5, IFNLR1, PLCB1, RBIS, SERTAD1, ID2, LGALS9, MT-CYB, KMT2C, AXIN1, SMCHD1, IKZF3, SRF, MRPL40, CXCL1, SAMTOR, AAMP, P4HTM, ASS1, VPS13C, TYW2, PRRT1, HLA-B, UNC119B, PIK3R4, RABGAP1L, RAB3B, TDRD7, GPCPD1, GCKR, NOSIP, ARMC9, SLC29A3, EGR3, NPIPB4, MAFF, PSME4, CCL21, NR4A1, CMIP, GBP2, PRAP1, SQOR, BARX1, IFIH1, CRADD, LRP6, RPS15, LSM3, SORD, DENND3, LAMA3, ZNHIT3, EID3, NKTR, PCSK5, MYO1A, ZNF780A, COA3, ITPKC, SLC12A2, NPIPA8, SYNE2, ATR, ISG15, PITPNB, SDHD, ID4, PRIMPOL, DQX1, PTPN6, ZNF200, IL6, TEAD4, SLC37A1, MICAL3, NOP16, OSER1, CFAP68, MRPS17, PCNT, WWP1, DGKD, SH3PXD2A, POGZ, NFAT5, AKAP9, MDN1, BMP8A, RAB34, ZNF236, ATXN1, PLGLB1, SGK1, NUAK2, YRDC, TROAP, DUSP16, NADSYN1, NPIPB6, CCNE2, SLC9A5, RNF220, EVI5, ATF3, HEATR4, REV3L, SNRPB, IFITM2, LY6G6C, TINF2, SLPI, EDN1, PCCA, YBX1, PPP6R3, SLC35D4, APEX1, PI3, SAT2, KLF6, ZNF160, ZFYVE21, CAMSAP2, RABGGTB, PRXL2B, ZNF445, ZNF443, OASL, INO80D, MTX2, NDUFA11, MEI1, PLGLB2, WDFY3, CDKN1A, MTMR6, DYDC2, DENND10, NPIPA2, TMEM156, OR2G3, GPR161, TAF15, IER2, MAPKBP1, MYG1, ARRDC2, MRPL50, RNF152, CYP26A1, ZNF474, CETN3, FAT1, INTS10, ELF3, G2E3, CENPV, USP34, NR4A2, CD320, ZBED8, CENATAC, PSMB9, NFKBIZ, MCM5, FBXW10, DUSP23, DYNC1H1, ST6GAL2, PSME1, NBPF9, TIMM17A, TRIM33, DNAJC7, ADGRL1, SURF1, GBF1, DLGAP1, ACRV1, HIPK2, PNISR, NOX1, RNASET2, THBS3, ZNF614, CCNL1, ANKRD36, FBXO16, TMT1A, DST, KLHL15, GNAT2, PPP1R15A, CACNA1I, QPCTL, FAM216A, FOS, C14orf119, PDE1A, TBC1D24, IER3IP1, SFI1, SRGN, YWHAG, TLR1, SP110, ZSWIM4, CXCL8, NPIPB5, NR1D2, PRDM1, MRPS34, RPL5, CLOCK, DSP, PKMYT1, NLRP13, SPRY2, MRPL14, PPP1R2, EPHA5, FOSL1, NAP1L1, ZNF420, UQCR11, MAPK11, DUSP6, CYP4Z1, UQCC5, FAM217B, ZNF799, RPL34, MYC, YEATS4, HES1, ZNF467, SLC60A2, R3HDM1, PDPR, MLXIPL, NPIPB11, SRSF6, RBFOX1, NBEAL1, PHF1, IRS2, PRKDC, CCL20, QRICH1, USF3, PTGDS, IGFL4, HERC2, NCOA3, RAD21, TOX3, OAS2, PCDHB11, NFIL3, KLF10, VWDE, NPIPB3, FOSB, GLI2, PGRMC1, BCL2A1, ANLN, LONRF2, WNT9B, IFI6, PFDN4, DPH6, CHRNB2, TTC8, HERPUD1, GSTO1, ARRDC3, COG2, PARP8, ADCY2, GTSF1L, GPT2, PLK2, TRIM34, MED12L, NDUFB6, DUSP1, HENMT1, GOLGA2, DPYSL3, CD6, ANXA6, ASMTL, IGFBP1, FAU, TNFAIP3, CYP1B1, CSRNP1, MX2, UBE2J2, TRAPPC4, ANKRD36B, ING3, ZNF875, CCN1, DNAI1, SERF2, MED13L, CREBBP, BID, AMACR

Column: mmc2.xlsx-CUR_vs_Ag_298_DEG_FC1_5pV0_05-Unnamed_6
Genes (278): ETV3, ART1, ING3, ZNF160, POGZ, TRRAP, SRF, SNAI2, DUSP6, CDC42BPB, ALOX5AP, PRXL2B, NRP1, ID2, NR4A2, PLGLB1, TCERG1L, TSR3, MYG1, HLTF, TLR1, ATP5MF, TYW2, HIPK2, SRGN, HES1, NR2C2, DDX5, SERTAD1, TFRC, GDF15, ATRNL1, CNN2, NID1, OR2K2, CKS2, CELF3, AOX1, IL1A, C5AR1, SGK1, LIN7A, ING5, ZZZ3, UBL4B, KCNJ2, KCTD10, NPIPB6, CHP2, LSM7, RIPK4, ID4, CNPPD1, DNAJB9, CCN1, KLF4, RPL5, ARID5B, DUSP1, PSME4, STKLD1, MED13L, IER2, UNC13C, RBMS1, GREM1, FCN2, F2RL1, NLRP6, CCN2, PLK2, R3HDM1, GPAT2, SHARPIN, CYP1B1, FGFR3, NUAK2, EGR3, TTLL3, ITPKC, BHLHE40, ZFP36, FBXW10, POLR2I, MOB3C, FBXW10B, KRTAP11-1, ACHE, ARHGEF3, BPGM, DOCK5, PKNOX2, TRIO, KLHL15, LRRC37A, DGCR6L, TRIB1, EVI5, FOXN3, NSMCE2, JUN, MAPK11, ZNF875, RPL34, MAML1, FLNA, ZSCAN31, MYC, PTPN6, TAS2R31, CDH6, TTLL6, QTRT2, ANKRD36, SACS, TAF4, TBC1D9, DPYSL3, CSRNP1, JDP2, ITGA2B, GLB1L, TCF7, EGR1, ABCC1, ATF3, COX18, ADAM8, GRHL2, ZNF614, BUD31, FOSB, CIAO3, TRAPPC2L, CCNL1, HAS3, WRAP53, SYNJ2, TRH, PQBP1, TXNDC16, RPS25, P4HTM, COG4, DENND10, HCAR3, FOXO4, JUNB, DRC12, FOS, KLF10, RND1, NAPB, SLC10A6, TUBGCP6, PRDM1, BCL7B, MMP1, TTC23, RFC3, TST, CA2, LRRN4, RAD51B, HBEGF, TRAF4, PPIB, TP53I11, JUND, UBE2J2, HMBS, DST, CALR3, ZNF774, SERTAD2, FEZF2, PDP1, NTRK1, RHOB, NBEAL2, NR4A1, NASP, OSER1, KLF6, TNRC6A, CLDN7, ZNF184, CCL20, NPIPB11, IER3, ANXA6, NFIL3, MEF2C, QPCTL, RIPOR1, RPS6KA1, PPP1R8, CREBBP, FOSL1, SPRY2, ELOB, MAP1LC3B, SOWAHC, SUPT6H, TLX1, HEATR5A, NR1D2, MRPL23, PCDH1, TIPARP, ZNF597, IL6, PDE1A, CDK12, KCNIP2, WSB1, PRMT9, NLRP13, SPRY1, USP12, CHMP7, PITPNB, DGCR8, CBARP, TMEM156, UQCC5, NR4A3, LARGE1, ADM, NMBR, IVD, TNFAIP3, B9D1, CXCL8, NDUFA2, OTX1, HERPUD1, PPP1R15B, MLXIPL, IER5, DGKD, EFNA1, KMT2C, WDR18, ILF2, PHF1, DYDC2, PPP1R15A, ANAPC11, GPCPD1, PIM1, DENND3, MCHR1, DOCK2, WDFY3, DESI1, CDPF1, UBR5, MRPL39, TANC1, ARRDC3, DUSP5, GLRX2, PRPF19, NFKBIZ, SLC38A8, KLF9, MTRFR, TNFSF9, IGFBP1, ZNF562, TROAP, SLC35F5, NDST3, CYP2D6, KIF2C, CRADD, EGR2

Column: mmc2.xlsx-HEC_vs_CUR_191DEG__FC1_5pV0_05-Unnamed_6
Genes (175): LINS1, RPS6KA1, MOXD1, NPM1, DLGAP1, FOSB, SLC9B2, NR4A2, SP110, DLL4, IFI6, PLEKHG6, TEX30, OASL, GPR15, ISG15, ARID5B, DSCAML1, EDRF1, DRC12, LRRN4, KRTAP11-1, GATM, IFIT1, TCL1A, ZC3H6, DGKD, IFI44, ZNF445, ITGB1BP1, PCDH1, NECTIN1, CPAMD8, KIF2C, SLC16A9, NKTR, PNRC1, ZFP36, FAM110A, CCNL1, LPCAT1, SRF, QTRT1, NDUFA2, PEX11G, HTT, TSTD2, SOX8, ATR, TMLHE, PARP9, SURF6, HENMT1, IZUMO2, STYXL1, EPHA5, SP4, GMNN, TRANK1, SERINC5, PRPF40B, HMSD, METRNL, SPATA3, TTC7B, BPGM, KLHL29, PTGDS, ATF3, KLF9, TRIM39, MX1, NBEAL1, BTG2, MMP1, MCHR1, ARMC2, CDKL5, EID3, TIPARP, LPAR6, TRAF3IP3, TMA16, KLF4, DAAM2, HMBS, MFSD8, ZNF780A, C14orf119, XAF1, PLCXD1, SQOR, CMTM7, OR56A4, EXD3, MOB3C, RHBDL3, PSMD9, ZNF562, RIGI, PECAM1, PSCA, CLN8, RAB34, COPS5, TRAPPC4, FOSL1, ASCC1, OAS3, SLC35D4, EGR1, ADGRL1, HOXC11, TAS2R31, TENT5C, PPP1R15A, KRTAP10-2, SAP25, FMN1, NR4A3, HES1, ZNFX1, CFB, PALM3, TLR3, MRPL40, ADCY2, ZSCAN2, ATRNL1, IFIT3, BSX, SPTLC3, IL17F, ELF1, EGR2, KLHL15, CFAP68, DUSP1, CYSLTR1, ADCY3, F5, ZNF853, HIP1R, ZNF77, HDAC6, HOXC9, JUN, ICOS, NABP1, PARD3B, CDH6, NPIPB4, USF3, NR4A1, HHAT, PLEK2, PORCN, SYNM, PDP2, POGZ, CA2, GPR12, LCP1, PHEX, CMPK2, PPIB, USP18, ADAM8, TMEM126B, COG2, PCNT, BNC2, OAS2, ANKRD36, NUDT7
